Gene lists read by software from the paper's tables and supplementary files (Rummagene). Names were converted to human gene symbols, whatever the organism studied; row order is not kept.

Genes (5): CCL2, CXCL1, DEFB1, IL10, LCN2
Column: 12943_2016_Article_551.nxml--Epigenetically_disrupted_in_COPD
Caption: Genetic variation and epigenetic alterations to the IL-**1**  Examples of genes in the IL-17 F pathway epigenetically altered in COPD and their respective roles in cancerIL-1αIL-1βIL-10CCL2CXCL1GM-CSF/G-CSFLCN2HBD1

Paper: PMC5082389
